Gene lists read by software from the paper's tables and supplementary files (Rummagene). Names were converted to human gene symbols, whatever the organism studied; row order is not kept.

Genes (6): ABO, ACOT4, BCL3, HDAC9, PDE4DIP, ZFHX3
Column: 13167_2024_Article_376.nxml-Table_1-Gene_affected_gene

Paper: PMC11371995
